Paper: PMC9283581
Gene lists read by software from the paper's tables and supplementary files (Rummagene). Names were converted to human gene symbols, whatever the organism studied; row order is not kept.

Column: Table_2.docx-0-Gene_symbol
Caption: Click here for additional data file
Genes (8): PDGFD, RORA, COLEC10, TUBB3, CNTFR, TNFSF15, PLXNB3, SRC
